Paper: PMC5242001
Gene lists read by software from the paper's tables and supplementary files (Rummagene). Names were converted to human gene symbols, whatever the organism studied; row order is not kept.

Column: 12864_2017_3488_MOESM2_ESM.xlsx-SF-insemination_vs_Control-Unnamed_1
Genes (801): A1CF AAK1 AASDH ABCC4 ABCG8 ABHD12B ABRAXAS1 ACOT9 ACTN2 ACTR6 ADAMTS13 ADCY1 ADCY8 ADCYAP1 ADCYAP1R1 ADORA2A ADPGK AFF3 AFG1L AFG3L2 AGBL2 AGR3 AGRP AHRR AKAP6 AKAP8L AKAP9 AKR1D1 ALDH1L2 ALDH8A1 AMPD3 AMPH AMZ1 ANGPT2 ANKDD1A ANKRD2 ANKRD33B ANKRD61 ANKS1B ANXA1 AP3B2 ARID2 ARID3A ARIH1 ARSK ASF1A ASTL ASXL3 ATG14 ATOH7 ATP2A2 ATP5PF ATP8B3 B3GALT1 BDNF BEGAIN BEST4 BLMH BMP7 BMPER BMPR2 BOK BPIFB6 BRCA2 BRI3 BRINP2 BRSK2 BSG BUD13 C12orf75 C2 C6orf58 CABP7 CACNB4 CALB1 CALCA CALHM5 CALHM6 CALML3 CALML4 CAMKMT CAPN9 CASP1 CAV2 CAV3 CCDC122 CCDC137 CCDC14 CCDC175 CCDC40 CCDC47 CCDC60 CCL1 CCL4 CCL5 CCN1 CCN4 CCNC CCNE2 CCR4 CD200R1 CD200R1L CD300LG CD40LG CD80 CDH17 CDH19 CDK7 CDKAL1 CDKL2 CDKN1B CECR2 CEL CELF4 CELF5 CELSR1 CEMIP CEMIP2 CEP295 CEP95 CFAP206 CFAP263 CHAF1A CHEK2 CHN1 CHRNA9 CHST15 CITED4 CKLF CLCN5 CLDN14 CLEC16A CLN5 CNGA3 CNKSR2 CNTNAP2 COG5 COIL COL17A1 COL18A1 COL25A1 COL27A1 COL4A2 COPS3 COPS4 COPS5 CORO2A CPO CRB1 CRYAB CRYGN CSNK2A1 CTPS1 CUL2 CXXC5 CYCS CYP27C1 CYP39A1 CYP4V2 CYYR1 DAAM1 DAPK1 DAZL DBH DBNDD1 DCP2 DCPH1 DCPS DCT DENND1B DEPDC1 DEPTOR DEUP1 DIO1 DIO2 DIPK1C DISP2 DKK2 DLD DLG2 DLK2 DLL4 DNAH12 DNAH14 DNAI1 DNAJB9 DNAJC16 DNAL4 DNTT DPP4 DPYS DRC11 DRC12 DRC4 DRP2 DUSP15 DYNC2I2 DYNLT2 EAF2 EDARADD EEF1A2 EEF1AKMT1 EFCAB5 EFHD2 EGR4 EIF1AY EIF2S2 EIF4G1 EMC7 ENTPD5 ENTPD6 ENTPD7 EPHX1 ERBB4 ERC2 ERLIN1 ERO1B ETFA EXTL3 EYA4 FAAP24 FABP1 FABP2 FABP6 FADD FADS2 FADS6 FAM110C FAM184B FAM20A FAM219A FAM219B FAM222A FAM234A FAM234B FAM3D FBF1 FBXL13 FBXO4 FBXO43 FCN2 FDX1 FETUB FGF13 FGF14 FGF4 FICD FKBP1B FKTN FLOT2 FLVCR1 FNDC7 FOXO3 FSD1L FURIN GABARAPL1 GABRA1 GABRA3 GABRA6 GABRB3 GAD1 GAL3ST1 GALC GALNT7 GALR3 GAN GART GAS6 GASK1A GATA2 GC GCG GCGR GDA GEM GGA1 GKN1 GLIS1 GLP1R GLP2R GLRX5 GLUD1 GNB1L GNG2 GNPNAT1 GNRHR GOLGA3 GPER1 GPR137B GPR171 GPR176 GRB10 GRHL3 GRM1 GTF2E2 GTSF1 GUCY2F H1-2 HBEGF HCCS HCRT HDAC1 HDAC7 HESX1 HEXD HEYL HMOX1 HMX2 HOMER2 HOPX HOXA3 HOXA6 HOXB9 HOXD12 HS1BP3 HSP90B1 HSPA13 HSPA2 HSPB7 HTR2B HTR7 HYDIN IDH3A IFIT5 IFNB1 IFRD1 IFT43 IGDCC4 IGFALS IL11RA IL17RD IL19 IL1RAPL2 IL2 IL5 IMPG1 INSRR ITGA3 ITGA6 ITGB1BP2 ITM2C ITPR2 JADE3 KANK1 KBTBD3 KCNA4 KCNC1 KCNC2 KCNE3 KCNG3 KCNJ11 KCNJ13 KCNJ14 KCNT2 KCTD7 KDM7A KIAA0586 KIAA1328 KIAA1549L KIAA1614 KIF18A KIF25 KIF7 KIFBP KLHL17 KLHL28 KMT5A KRAS KRT10 KRT12 KRT14 KRT222 KRT5 KRTAP19-2 L3MBTL2 LAMB1 LAMC2 LAPTM4A LARGE1 LARGE2 LEAP2 LECT2 LEMD2 LEPROTL1 LGI1 LIF LINGO3 LMBRD2 LMF2 LMNA LNX1 LONRF3 LPL LRATD2 LRGUK LRP5 LRP6 LRRC18 LRRC23 LRRC61 LRRTM4 LSM10 LUZP2 LYPD2 LYPD6B MAFF MAP1LC3C MAP2K5 MAP3K4 MAP6 MARCKSL1 MASP2 MATCAP1 MBOAT1 MCPH1 MDFI MDM2 MDM4 ME1 MEGF9 MESP2 MET METTL22 MICU1 MIXL1 MKKS MKS1 MLEC MMP1 MMP10 MMP28 MOB3B MOGAT2 MORN5 MPC2 MPL MPP3 MS4A15 MSGN1 MSLN MTMR1 MTSS1 MTTP MUC2 MXD4 MYADML2 MYC MYCBPAP MYF5 MYH13 MYL2 MYL3 NABP1 NADK2 NAF1 NAGA NALF1 NCDN NCOA1 NECAB2 NECTIN1 NEDD9 NEIL1 NFYA NFYB NGLY1 NIN NINJ2 NIPAL2 NIPAL4 NKAIN2 NKD1 NKX2-1 NLGN4X NMUR1 NOD1 NODAL NOS1 NOTUM NOX3 NPDC1 NPFFR2 NR3C1 NR4A2 NR6A1 NSD2 NSFL1C NSMF NT5C1B NTN3 NTRK2 NUCB2 NUMB OCM2 ODAD4 ODF2L OIP5 OIT3 OLFML3 OPA1 OR8D4 OR9Q1 ORAI2 OSCP1 OTOR OTOS OTX2 OXSR1 P2RY14 PASK PAWR PCBD2 PCBP3 PCCA PCDHA8 PCDHAC2 PCLO PCYT1A PDE3B PDE6C PDE9A PDK1 PHC3 PHOSPHO1 PIAS4 PIK3C2G PIK3CD PLA2G15 PLA2G1B PLAG1 PLB1 PLK4 PLN PLPP5 PLPPR4 PMEL PNOC POMT2 POPDC1 POSTN POU1F1 POU4F2 PPARGC1A PPCDC PPP1CB PPP1R9A PPP4R3A PRAG1 PRKAR2B PRMT8 PROCR PROM2 PRPSAP2 PRRG3 PRSS56 PSEN1 PSIP1 PSMA3 PSMF1 PSMG1 PTGER3 PTPN13 R3HDML RAB3C RAG1 RANBP3L RAP1GAP2 RAPGEF4 RARB RARRES2 RASA4 RASAL1 RASD1 RASSF3 RASSF9 RB1 RBBP7 RBFOX1 RBM20 RBM46 RBP5 RCAN1 RDH12 REEP6 REM1 REN RFWD3 RGMB RGS2 RGS4 RHBDL3 RHBG RHOH RHOJ RILPL2 RIMS4 RIT2 RMP64 RNASEH2B RNF207 RPP25 RRM1 RTN1 RTN4 RXFP1 SACK1B SALL1 SAMD13 SAMD15 SAPCD2 SAR1B SARDH SCAMP1 SCO1 SDR42E2 SEC11C SEC16B SEC62 SECISBP2 SEL1L SELENOT SEMA6B SERPIND1 SERPINI1 SETD5 SF3A2 SGCZ SH2D4A SH3TC2 SHH SHPK SHTN1 SIK1 SIM2 SIRAL1 SKIDA1 SLAIN1 SLC10A2 SLC19A2 SLC20A1 SLC22A15 SLC25A16 SLC25A21 SLC25A36 SLC26A8 SLC28A3 SLC29A1 SLC2A1 SLC2A3 SLC32A1 SLC33A1 SLC35B4 SLC35D2 SLC35F2 SLC36A4 SLC38A11 SLC38A6 SLC38A7 SLC39A8 SLC41A2 SLC49A3 SLC4A3 SLC4A7 SLC4A9 SLC6A11 SLC6A14 SLC6A17 SLC9A1 SMAD2 SMAD9 SMIM15 SMYD3 SNCA SNIP1 SNX24 SNX5 SORCS2 SPAM1 SPINK4 SPO11 SPP1 SREBF2 SRPRB SSR3 SST ST6GALNAC1 STAMBP STAP1 STC2 STIM2 STK11 STOML1 STRA6 STXBP6 SUFU SULT1B1 SUPT3H SYCP2 SYNE2 SYT13 SYT9 SYTL5 TAF1D TAFA1 TAFA4 TANGO6 TASOR TBC1D1 TBC1D13 TBX19 TBX4 TBX6 TCF7 TCOF1 TCTN3 TDRD6 TEAD1 TEC TERT TESK2 TFAP2D TGFA THRB TIRAP TLCD1 TM9SF4 TMED2 TMEM120B TMEM161B TMEM169 TMEM171 TMEM259 TMEM35A TMEM63C TMEM82 TMEM8B TMPRSS11F TMSB10 TMX1 TNC TNFAIP8 TNMD TNNI3K TNR TOMM70 TP53INP1 TP53INP2 TP63 TPH2 TRABD2A TRAM1 TRH TRIM13 TRIM63 TSGA10 TSLIG3B TSNAX TSPAN10 TSPAN14 TSPAN2 TSPAN33 TSPAN7 TTC16 TTC21B TTYH3 UBE2R2 UBE2T UBQLN1 UCHL3 UMODL1 UPK3B URM1 USP2 USP28 USP38 UTP20 VCPKMT VGLL1 VMA21 VMP1 VOPP1 VRK1 WDR91 WNT2B XIRP1 XYLB YIPF5 YIPF6 YKT6 YWHAG ZAR1L ZBTB35 ZC3H12C ZCCHC4 ZIC4 ZNF800 ZNFX1 ZNHIT6 ZPLD1 ZSWIM7 ZSWIM8

Column: 12864_2017_3488_MOESM1_ESM.xlsx-Mating_vs_control-Unnamed_1
Genes (232): AATF ABCG5 ACTL9 ADCY1 ADPRH ADRB1 AKR1C1 ANKFN1 APOA4 ARID2 ART1 ATAD2 ATG7 B3GAT2 BCLAF1 BNC1 BSX CAPN2 CARMIL2 CBLN1 CCN1 CCNE2 CCR9 CD40LG CD72 CD80 CD8B CEBPB CHRNA10 CHRND CHRNG CIB3 CILK1 CNOT2 COMMD5 CPLX4 CPNE7 CPQ CRK CRYBA1 DCLRE1B DCPH1 DDX47 DLGAP3 DLX1 DMRT1 DNAH14 DND1 DUSP19 E2F1 EEF1A2 EFCC1 ELFN2 EME2 EVX1 EXOSC2 EXOSC9 EYS F2 FANCD2OS FGF13 FLT3 FRA10AC1 GABRA1 GAN GART GBX2 GEMIN5 GIP GJB5 GLRA3 GPR156 GPR50 GRID2IP GRIK2 GRK7 GRM5 GRXCR2 GUCA1B HAND1 HESX1 HOXA3 HSD17B2 HSPA13 HTR3A IFNL3 IGF2BP1 IRX1 ISOC1 ITGB1BP2 JAML KCNC1 KCNJ14 KCNT1 KLHL23 KPNA5 KSR2 LARGE1 LCORL LHX3 LMX1B LPL LRIT2 LSM5 LTB4R LZTFL1 LZTS3 MANEA MASP1 MBOAT1 MBOAT2 MBOAT4 MC1R MEIKIN MESP2 METRN MMP27 MR1 MRS2 MSGN1 MYF5 MYH13 MYH6 MYL1 MYL2 MYO1E MYOD1 MYOZ2 NANOG NAV1 NELL1 NFYA NFYB NKAIN4 NKX2-6 NLGN4X NMUR1 NPSR1 NRXN1 NTF3 NUDT1 NUP210 OLIG3 OPN3 OSGEPL1 OTX2 P2RX3 PATL2 PDAP1 PENK PHC3 PHF24 PHKB PHOSPHO2 PIK3CD PLA2G15 PLK4 POMT2 POPDC2 POU1F1 PPM1B PPP1R27 PRG4 PRIM2 PRSS56 PTAR1 PTK2 PTTG1IP QRFPR RARRES1 RASSF9 RB1 RBBP7 RGS19 RGS20 RNF150 RPL9 RPRML RPS6KL1 RWDD2B RYR3 SEL1L SH2D4A SH3GL2 SHB SIRAL1 SKIDA1 SLC16A2 SLC22A15 SLC25A36 SLC26A1 SLC38A6 SLC44A5 SLC4A9 SNCA SNX13 SPOPL SPRY4 SREK1IP1 SST ST8SIA3 STRN SYCP3 TAFA1 TAP1 TBX4 TBX5 TCHH TFPI THOC7 TIMMDC1 TMEM131L TMEM169 TMEM240 TMEM52B TMEM82 TNFAIP8 TNFSF4 TNNT2 TRABD2A TRAIP TRIM67 TRMT9B TUBA8 UNC45B USP28 WARS2 WFIKKN2 WNT8A ZC3H18 ZNHIT6 ZP2

Column: 12864_2017_3488_MOESM11_ESM.xlsx-PairwiseDE_SPvsC_Perm5-Supplementary_Table_S11_Differentially_expressed_genes_SP_vs_control_with_permutation_test_in_pig
Genes (112): ACOT12 ADGRF5 AFF2 ALOXE3 AP4S1 ARV1 ATXN7L1 BCL11B BDNF BHLHE41 BMP2K BMX BRMS1 BTRC CALCB CD34 CEP250 CIDEC CLPB CLSTN2 COX10 CPNE9 CPS1 CRISPLD1 CROCC CYP4F2 DAP DAXX DDX21 DHX16 DNAJA1 DPF3 DPPA5 ERO1B F2R FAAH FABP5 FASTKD4 FCER2 FHL3 GABRA1 GJA10 GLB1L GLT8D1 GPAT4 GPLD1 GRM6 HEG1 HES6 HTRA4 IKZF5 IL23A ISOC2 KCNJ9 KPNA7 MACROD1 MAP3K9 MDFIC MMP19 MRPL58 MYC NLN NSD2 NUDC OR5D16 PALLD PIAS1 PLAG1 PLD1 POLG PPAT PROS1 PRPSAP2 PSMD8 PTPRB RBM14 RCC1L RNASEH2C RPL10A RPL22 RRAGC SCN7A SELENBP1 SERPINE2 SHD SIAE SLC16A12 SLC20A1 SMG7 SOD2 SOX14 SPOCK3 SUB1 TBC1D19 TBX20 TEK TEX14 TGS1 TRIM4 TRMT112 TSPAN6 TTC13 TUBGCP3 TXNL4B UBAP1 UQCR10 VKORC1 YWHAZ ZC3H13 ZNF404 ZNF692 ZPBP

Column: 12864_2017_3488_MOESM9_ESM.xlsx-AllCond_DE_5_Permut-Supplementary_Table_S9_Differentially_expressed_genes_multiple_group_comparisons_with_permutation_test_in_pig
Genes (96): AARS1 ACOT12 ACRBP ADAM32 ADGRF5 AHCY AP4S1 ATP6V1G1 ATXN7L1 BCO2 BEX1 BEX3 BHLHE41 CADM1 CCT3 CD302 CDC37 CHAF1B CHD3 CMTM7 COG2 DDX39A DHX16 EPHX1 F2R FASTKD4 FMO1 FTSJ3 GNL1 HMGN2 HNRNPA1 HSD11B2 IFI16 ILF2 IMPDH2 IPO5 IQGAP3 KIF14 KITLG KLF12 LIG1 LRRC36 MACROD1 MAML3 MED13L MEX3A MGAT5 MMP1 MMP3 MRPL58 MTHFD1 MTM1 MYCL NCALD NNAT NOLC1 NUAK1 PAQR8 PBDC1 PLAG1 PLTP PLXNA4 PSMD8 PTTG1 RAB1A RAD51 RAN RBM14 RCC1L RIMBP2 RPL10A RPL36AL RPL38 RPS16 RRAGC RRAGD SELENBP1 SEMA6A SF3B2 SGMS1 SLC16A9 SLC20A1 SLC7A7 SMAD1 STING1 TBC1D8 TBCA TBX20 TEX14 TPCN1 TRMT112 TRPA1 TXLNA TXNRD1 UBE2C ZPBP

Column: 12864_2017_3488_MOESM5_ESM.docx-0-Unnamed_0
Genes (33): ADCYAP1R1 ADGRF5 ASTL BPIFB6 CCL1 CCR4 CCR9 CD36 COL25A1 CSMD3 DLK2 DLL4 DPP4 DRD2 F2 F8 GZMK HSPA13 LHX3 LIF LY96 MASP1 NELL1 NOX3 NRXN1 PDZD2 PTK2 PTK2B SELL SEMA6A TFPI TNFSF4 TXNRD1

Column: 12864_2017_3488_MOESM7_ESM.xlsx-DE_5_Permut-Unnamed_1
Genes (10): ACTL9 CD80 CHRNA10 GRID2IP LZTFL1 NFYA NKAIN4 NMUR1 NUDT1 PTAR1
